Paper: PMC10727365 (part 4 of 5)
Gene lists read by software from the paper's tables and supplementary files (Rummagene). Names were converted to human gene symbols, whatever the organism studied; row order is not kept.

Column: pntd.0011803.s011.xlsx-Protein_Coding_Genes_in_Stage_1-Gene_ID
Genes (2427): GOLGA1, KCNIP4, MAX, TCF7L2, LDLRAD2, TTR, SSH2, CCR9, ZFX, HEATR4, MYBL1, SNX10, RGS16, S100A3, MYOM3, TMEM62, CES3, GOLGB1, GABRE, VAV3, KPNB1, SP140L, CCN5, IP6K2, INMT, DAZAP2, IL17RA, FIP1L1, ATP2A1, PCNT, FAM111B, SIRPB1, CSPP1, FTL, LLPH, WNT5B, C2orf69, HGFAC, MSMP, PREB, NPAS4, SPDYE1, RHBDF2, PEX12, PLTP, ADAM17, ICA1, RAD23A, SIRAL1, RLIG1, SAR1B, DRGX, OTUB1, IMP3, CYP2R1, PLPP6, PPHLN1, A2M, IMP4, SPCS2, C12orf76, SP140, RSPH10B, DBNDD1, DNAJC8, SMIM43, GBP5, NUDT11, TSC22D1, OSBPL8, LSMEM2, RAB11FIP5, LTB4R2, SHE, LOC400499, PDCD2, RPL10, GCA, TMPRSS4, RAD17, H2BC18, PAX2, DLG4, PAQR4, SLF1, RAD9A, AKAP5, LRIG3, S1PR5, PMS1, ATAD3C, MAK16, FAM20C, PIP4K2A, ZFAND5, UTS2B, SPATA31E1, PTRH2, BOD1L1, UQCC3, RHCG, ACAT2, TTC3, ATPAF2, THAP9, FTO, PRDX6, ANG, ZDHHC12, RNF20, H2BC21, CDK4, DNAH10, SLC25A35, EHD3, H2BC14, SYT2, EDF1, PRCP, TRPA1, DLEU7, MSH3, PPP1R27, PIP4P1, THRAP3, NUCKS1, ANXA2, KCNK10, POFUT4, BCAN, CRIP1, KCNS2, UBXN2B, RUSC2, APEX2, CARM1, POLR1H, PLN, KDM7A, CC2D2A, PHF20L1, CCNA1, ARK2C, TRIM52, TVP23A, WDR91, SNAPIN, FRMPD3, POLR3G, TBX2, ZNF575, SEPTIN6, PRR29, ADAM28, PDZD4, IDH2, SEMA4A, P2RY13, PDIA4, LARP7, HARS1, EPB41L5, MEIS3, BMP4, NAT8, ZNF740, ENO3, THOC7, YWHAB, PRKAG3, SELENBP1, PRRC2A, CDC42, IQSEC1, TCHP, SNX3, MLANA, ACTG1, BRCA2, ZNF585A, USP9X, XRCC1, ITIH2, GNL3L, SLAMF6, AFAP1L2, UNG, CDK5, H1-2, PTGER2, DUSP9, CSTF3, MBOAT4, HTR1B, ICAM1, USP34, CDH26, OR56B4, CLCC1, B9D1, GZMA, MYL9, VSTM4, SPATA21, ANXA5, FCRLB, ARX, DDTL, BTN3A1, COPA, GRIA1, SLC25A30, GBP1, DPF2, TSPYL1, LRRN3, PRELP, LAMP1, TAF12, RAB30, ALDOC, SPDYE16, CETP, NPRL3, STX7, VAV1, LRIG2, ITPR2, ZNF611, CDC42EP1, CEP95, SDHA, CD3G, CA7, ELF1, DAO, SLC14A1, DALRD3, TAS2R38, SKP1, SIRT6, MCUB, LARP4B, C11orf21, COXFA4, RNF113A, PHKG1, IL17RC, GPR18, SLC51A, HENMT1, WDR6, KCNK17, KCNH3, SIRPB2, HCLS1, HFE, CARD16, DPM1, OAZ1, MAPRE2, KRT18, MMP19, XRN2, SH3BP5L, CD53, RSPH9, FMO2, SAMD9, NCAPH2, IRF2, PODXL2, ARAP2, LONP2, SETD6, LCP1, PNN, CNP, FOXN2, CLRN1, GMPPB, GMPR2, PSME2, MAN1A1, WDR55, SLC24A4, IDUA, RNF216, WDFY2, MTBP, KIF3B, ESRRA, CCDC186, RND2, SF3B5, RPL32, MEFV, MS4A1, EEF1B2, ZSCAN32, OR5AS1, ZFP30, RBM45, RPL29, ALKAL2, RPA3, H2BC15, CCR3, DNAJC17, SUMF1, SLC35F6, DTNB, CHADL, ZC3H14, TMC6, PRDX1, ARF4, LARS2, BTBD6, ZNF610, H3C11, INTS8, DNAJC16, AMIGO1, TRIM59, MYL7, RHCE, PAX1, MAP7D3, NEUROG3, LRRK1, TNFRSF19, CAVIN1, AGBL3, SLITRK1, SNTA1, PLLP, IL23A, CAPN3, SMIM40, SLC39A6, RAN, IPO9, RABL2A, PBK, ACSF2, LINGO4, OGT, ACOXL, UGT2B11, LIX1, TRIM11, SMC1A, SLC6A6, RGS18, CRLF3, ECH1, BLNK, TMEM45A, CASP1, NR1D1, TMSB4X, C1orf146, ZNF37A, RAB31, MYOT, MCMBP, MMACHC, MED23, UBE2J1, STAB1, ASB10, RIOK2, PPP2R5A, NFE2L3, RBM12B, CD101, APOBEC3F, ZNF33A, CEACAM7, GTF3C3, PPRC1, CALR, IQGAP1, BHLHE41, LPGAT1, BMAL1, SLC5A10, SLC22A12, BBIP1, H3C3, DMBX1, FAM184B, ASPHD1, ZNF263, DENND1C, CR1, MICALL1, ZNF48, PIGW, NGFR, BOLA1, ZNF211, REM1, ADCY3, SH3KBP1, SULT1C4, CNGB1, PKIG, G3BP2, MEF2D, KIN, GREP1, ACTN4, SURF6, RBIS, CACYBP, NSF, C9orf43, NEIL3, SH3BGRL, MCAM, YBX1, C10orf71, HSBP1L1, MGAM, EPSTI1, SERP2, BCAS1, EOMES, PPIE, CCN6, CNOT8, ZNF276, PROSER1, MEF2A, PINX1, SWI5, PRC1, RDH14, ZNF865, OPRM1, SRSF12, DKC1, MYO1E, CLTC, MTPN, GABBR1, POMZP3, LYN, POLR2L, RARRES1, WBP11, SIGLEC14, DCAF10, ACE2, GPR137B, NUMBL, PRIMPOL, CD4, GPR82, PPDPF, TMA16, TMPPE, H3C6, POLR3E, KYNU, HSPA13, LIPK, F2RL2, THYN1, PDLIM4, GRK6, KLHL18, TMEM140, ADRA1A, FCGR2A, ACER1, H1-3, RANBP3L, PDE4C, ZIK1, RASGRP1, KDELR3, TCF20, PFN2, SYSRN, C19orf47, POLE2, TTC7A, ZNF665, TMEM131L, SMC1B, ANXA6, SLAMF9, SCAF1, FAM204A, CEP15, CPHXL2, METTL22, SLK, GAPT, MRPS22, MRPS7, TMEM154, TMEM169, SPDYE6, HNRNPA1, DDX28, HCFC1R1, UNC50, FGR, IFT46, ZBED4, S100A7A, ATP8B4, WRAP53, PARD6G, SPRR2F, FZD9, ITGA2, DDX53, ITPA, ODR4, GPALPP1, GUF1, E2F1, TLR1, MEA1, TSPYL5, MRPL43, CLEC4E, CDC40, XRCC5, H3-3A, PTGR1, CCDC39, CSGALNACT1, KLC3, RPL19, ATF7IP, SNRPD1, AVPR1B, USP24, NFKB1, NPIPB4, EIF3H, SLC10A1, GID8, SEPTIN3, DTYMK, MAP3K15, CLEC5A, ALPP, SP2, CLEC7A, ANAPC11, CLDN5, RPS15, GPD1, CDS1, TCFL5, PNP, RNF212B, ACTMAP, NHLH1, PPP1R14A, IKZF4, STARD10, RPS20, DHFR, ALG3, DRC12, OAF, SCN3B, SLC4A5, TAS2R42, RPH3A, CIB2, SWT1, DNAH11, IKZF3, OSBPL2, GNAI3, S100A12, ATP5F1A, RMND5B, EIF3F, PPWD1, C1QTNF7, VGLL4, ZRANB3, TMCC3, PROB1, RUVBL1, SOX11, CREBBP, TSPAN31, MNDA, STK17B, ATP6V0E2, IKBKG, GRPEL1, STARD4, NAT16, LMNB1, RTL10, STOML1, GNAI2, KRTAP10-12, XYLT1, SIN3B, LY75, GLP2R, NUFIP2, PLXDC2, TMSB10, PSEN2, TMEM106A, EZH1, IL21, TMEM119, GBP2, ELFN2, CD244, CTLA4, VPS13C, CIITA, DYNLT2, FTSJ3, KCNC3, IFT20, RSL1D1, RAB5C, FCRL6, CST3, CCDC196, MMGT1, PRMT9, CREB1, LCORL, GAD1, EIF1, NKD1, CERK, AMMECR1, H3C15, KATNA1, CYB5R5, SMAD4, ASB6, FXR1, ARL8B, UBQLN4, CYBB, TSNAX, KCNH7, ZMYND11, SMPDL3A, CCDC77, PALM2AKAP2, FCN1, CXCR6, INHA, PPP5C, NSD3, PSPC1, CTAGE9, PSMB9, KLB, RSPH3, NACAD, SRP9, NLRP7, AMPH, RIPOR2, NCAPD3, CKAP2, BHLHE40, PLAC8L1, FCGR1A, MEIS2, G6PC1, EPHX2, MRPL40, SHROOM4, YIPF7, CYBA, OR10AD1, PPP2R5D, NBPF20, SEPTIN9, ERMP1, PSKH1, EEA1, SRSF2, ARHGAP36, TMEM184C, FER1L6, ARHGDIB, FUT8, MFAP1, SHOX, PRKAR1A, DCAF13, ENDOG, ATP6V1E1, GSE1, ALAD, SF3B1, NAALADL1, GSN, ATP23, NEIL2, CTHRC1, KLHL8, ARPC4, GUCY2F, POMP, GPR156, ELK3, RPL37, LRRFIP1, NACA, ZC3H13, MIER2, HUWE1, PSMD7, DOCK6, SFTPD, PIANP, AMIGO2, ZDHHC22, ASB8, BTBD18, HAS1, THOC2, MSL3, PIK3R4, PLAG1, DDB1, RGS2, KCNJ15, NLRP13, PKN3, CCDC107, JHY, NANOS3, LCA5L, MARVELD3, ABI3BP, CIP2A, ZNF80, SELENOV, MATN2, POLR3H, LCNL1, NEK6, RFX5, AFTPH, ATRIP, C1orf122, H1-5, FOXC2, CMC1, CCDC73, USP32, PLET1, SAP18, MGST2, CD33, PHGR1, TMEM263, OGFRL1, GSTA3, TMEM9B, MAGT1, CD274, MRAS, ARL13A, BRICD5, PCF11, LRRC25, MAFK, YIPF1, ARHGAP27, LIPT2, TMEM220, NAALAD2, TP53I11, CCDC159, ROPN1B, AOAH, MPHOSPH8, SEC61B, CIPC, GTPBP8, UBR4, DTX4, SIM1, TBC1D31, NOPCHAP1, EVPL, LAPTM5, NFILZ, ZNF70, KIF5A, SELPLG, RIOK3, ANKRD6, CYREN, RER1, RPS28, TMEM101, SMCHD1, ACAT1, ZNF214, TRAPPC4, TEFM, NCAPD2, SRRM2, PRELID1, LY9, ZNF550, SUPT20H, RAB1A, CD79A, BCCIP, CACNB1, MYO5B, HLA-DQB1, SETD1B, RPS3, RFNG, YPEL4, CXCL9, VIT, LIN28A, TESK1, UPK2, PHC1, NDUFC1, MXD3, SETMAR, PSAP, DDX24, SLC1A4, ZNF124, TUBA3D, AFG3L2, MNX1, TFB2M, ICA1L, NT5DC4, LRRC8A, FAM161B, TRAM1, DIPK1A, TBL3, ANKHD1, NR1H2, SURF2, KLHL38, PPM1L, SPAG5, NDUFB3, TERT, CRX, SYDE1, NDUFA6, SLC43A1, UQCRC1, WDR1, EMG1, HECTD4, FAM222A, NID1, HNRNPA3, H3C7, NIPSNAP3B, RAB11FIP4, RPL39, RPL23, METTL14, TRIO, CAT, PEX2, NFE2L2, TMED5, SHOC2, IGFBP5, RDX, NCKAP1L, ZNF69, BBS2, GTF3A, CCT8, RAB5B, PPP1R42, ATP2B3, SRI, CA1, EIF2AK1, SLC60A1, RPLP0, CPN2, CARMIL3, HMGN5, TAB3, PEX14, DNALI1, MAGI3, PPIL2, DOCK2, TLR4, PABPC1, CACNG2, ZNF701, IFNLR1, SYNE3, TMEM176A, ZNF638, TFAP2D, BMP1, KIF24, MRPS35, IPO7, BCORL1, CTNS, DNAH14, VSIG4, AVIL, FOXA2, NUP210, HVCN1, PFN1, RNF175, GPATCH8, DDHD2, GTF2H5, APEX1, OR1L6, MED1, ACTR2, NDUFB2, CD44, KIF4B, TBC1D8, ZNF134, BRWD1, ORMDL1, EPHA1, S100P, SLC26A3, AP4M1, GASK1B, SEC61A2, TPD52L2, ZNF557, AGT, RIPK3, CREG1, BAIAP2L2, CREG2, SLC22A23, CENPC, MSRB2, TMEM213, MFAP2, POU2AF2, SYNPO2L, CEP41, FHIP2A, FAM3B, HES7, APOBEC3G, TUBG1, TPT1, SPEM3, UBXN11, MRPS15, EPCIP, CD86, LMF1, OR6C75, RPL14, ZMYND8, MMRN2, TRAPPC12, SNAPC3, MARCHF9, UTP3, KLHDC7B, IFI16, RAC1, ASXL2, SUGP1, ANKRD28, PCYOX1L, SPMIP8, NCK1, ABHD1, CABLES1, POLR2I, P2RY11, TTC14, SMG1, MAP2K7, CEACAM5, PTPRC, MTIF2, SLC25A3, FAM228B, TRIM73, MCMDC2, RWDD2B, TKFC, SCAMP1, MRE11, PLCB2, PHEX, NDUFS1, CELSR3, ARPC3, ELL2, SPATA25, FRAT1, LRFN1, PIAS1, ATP2B4, MRPS23, ACKR1, ZNF140, COXFA4L2, AQP11, SLC35A1, FCHO2, ATAD5, TMX1, CSNK1G2, KLHL14, TMEM107, HOGA1, SEC14L4, RBM33, TSPAN32, RFC5, UBB, B3GALT2, TRIM58, TLDC2, BMP6, ATP2B1, GPR135, SPC24, NFE2, ZNF107, MRPL47, RPL13A, ITGAL, PTCD1, ASCL1, UBE2Q1, CABP7, CCNO, SMARCC2, SLC24A1, RBBP4, NPIPB11, USP15, POC1B-GALNT4, H6PD, NUP54, METTL5, PBLD, KANSL1L, TMCC2, SEL1L, SPTA1, MUC22, ZNF436, PRSS33, LRRC71, CHRNB2, WDR86, RPS14, KCTD13, KIAA0040, TIMM44, JPT1, ZNF300, NOP9, NOSTRIN, EBF1, SSTR1, RPL7, ERH, ABRAXAS1, ZNF627, TRAM2, SGF29, UTP18, PCGF3, GPM6B, LRRC39, FXYD5, HECW2, MAPK7, CHEK2, TSPAN11, CLSPN, GAS2L2, NMNAT2, PC, LRRC34, COX15, MYO18A, UTRN, PDLIM1, TPBGL, IRAG2, ST13, PRKD3, RPS25, SF1, B3GNT9, SRRM4, RBMX2, PROX2, CCDC179, KCNA5, MFSD2A, ITM2A, UQCC6, DRC9, POU2AF1, PAPOLA, SUGP2, ASCC2, MTIF3, CHGA, TXNIP, H3C12, SEC22C, ZNF460, LYST, LRRC41, ZNF814, GK, PIGF, GPR27, WIPF3, SSR3, PHF19, MKI67, OR51D1, ZNF407, GAL3ST2, CLEC16A, PLK1, VEPH1, MINDY4B, CNTFR, BCAS4, GUCY2C, CYP11B2, GPR17, RPS27, RNF39, ZC3H12B, CASP4, HLA-C, DOCK10, CD177, ZNF277, H4C9, RPL11, HEMGN, RPLP2, CDKN2A, DERL3, C2CD2, LRRC19, PIAS3, NR2C2AP, DNAJC14, TESMIN, FCF1, POM121L2, RLN3, PPP4R3B, FAM217B, HNRNPC, NT5DC2, FOXJ1, CD38, DOK5, STIM1, GLT1D1, FKBP5, CAVIN2, ATP1B1, ACAD9, KNL1, SEC14L2, RPL3L, SLC37A1, ZNF790, SIGLECL1, PRR23C, GPBAR1, UBA5, CCNDBP1, BBS1, OR6N1, IDH3G, SYNPR, JUND, RPL6, ZDHHC15, DHRS7C, UBE4B, FAM222B, ZNF593OS, FCER1G, NAPA, ILDR1, EFCAB7, PKN1, NCOR1, BST2, EIF4G2, HMGN4, OTUD4, FAM32A, HMGXB3, ARMC5, MIMS2, RPS4X, NME6, ULBP3, DIRAS1, SERPING1, PDE6A, MAP2K4, C11orf65, TATDN1, THUMPD1, ARHGAP15, COMMD2, KIF1C, CLEC12A, GPRIN1, SRRD, RPS13, MZB1, HDAC8, NRDE2, GGACT, H3-7, ENTPD4, SF3A3, PNPO, MACF1, SND1, ZNF30, NHERF1, COL6A6, ADH4, CCNYL1, SMIM10L1, RPS2, RPS7, PDPN, SHLD2, IQCH, EVI2B, PCYOX1, B4GALT3, LOC124902436, FMOD, PRICKLE3, BMP10, TAF10, SAMD4A, TMEM41A, TRIM22, EYS, EGR4, CPT2, RALGAPA2, BSCL2, ERI3, LILRA5, TLR8, SLC35D4, TIMM13, CSPG5, SLC24A5, GMPPA, DHRS7, PES1, KLK1, TRIM14, PSMA7, TMPO, TFR2, DCBLD2, FPR1, SEMA6C, IGFL4, OR9A4, CD302, IGFBP4, UPP2, CEP55, TMEM161B, CCNI, PLPPR2, ZNF850, DCTN2, TAP2, SCN5A, NHSL2, ELP5, SYK, PRR19, NECAP2, ASF1A, KMT2B, DDI1, KCNMB3, PARP9, CHAC2, PDIA3, RESF1, MID2, MALSU1, TAFA3, ABCB8, HLA-E, HRH3, IFT38, FMO3, CMPK2, YIPF3, TPSB2, KCNK15, INPP5D, MROH8, LHFPL5, CHST15, SIX3, RPL21, RPL8, B3GNT4, ONECUT1, SIGLEC5, HCRTR1, CDC25A, EIF3K, NHLH2, GNG7, SLC26A8, CSDE1, AZI2, POU2F1, RPS15A, NIPSNAP3A, LIN9, TLN1, WDR73, FMNL3, SLC2A3, GVQW3, ZNF703, UROC1, MIS18BP1, VCAN, PANX3, CNTD1, H4C4, RETNLB, HERPUD1, RPS24, TRIM23, PUS10, ERG28, LBX1, ADD3, ERVV-2, ZNF746, PA2G4, OR9I1, TRABD2A, GALNT12, COX6B1, NMNAT3, HCAR2, IL16, S100A8, SLC4A1, H3-3B, KLHDC10, HNRNPD, KCTD17, CSDC2, ASIC1, H2BC12, APOBEC4, HDAC6, SLC2A13, CAV3, TSLIG3A, ECT2L, LACTBL1, CYLD, KIF26B, CRTC3, HYOU1, NELFB, TRIP12, LAMA5, SPEF2, IL19, DNAJC3, HSF2, DRC8, OR5K2, RAF1, VPS53, H2AC13, TRERF1, MSN, NCBP1, TWNK, MARCHF8, ZDHHC18, LILRB4, MAP3K13, ECM1, HLTF, MME, OR2AG1, MTRR, PLPP5, CYFIP1, HPS4, EXOSC6, TAOK2, CD48, PTPMT1, CDKN3, HAX1, DUS4L, PDE3B, SULT1B1, POLG2, SLAMF1, KCNJ1, MYL5, RPL13, GNAS, GLT8D2, LMTK3, ARMCX3, ZNF562, FAM186A, OGA, UBAP1, IGF2, STXBP5L, UQCRC2, NOLC1, HIF1AN, H2AC20, SDCCAG8, CDHR4, SCNN1G, ZNF385C, TSR1, FAM131B, SFSWAP, THAP3, ATRX, CREB5, CHRD, H2BC10, PDZD11, ZNF672, IRAK3, EVA1C, ANGPT2, EMP2, DLX6, STARD3NL, LILRB2, BLOC1S1, ALAS2, ARCN1, BRAP, ALG12, PSMC3IP, CCDC15, CFAP77, ARFGEF2, RAB8B, TMEM126A, MVP, GALNT7, EMX1, RGS10, ADNP, UBE2D4, ZNF518A, SLC30A6, UBE2E2, FAN1, H3C2, HLA-B, PPIL1, GINS3, SLC45A4, CHRM3, LGALS1, ATL1, CNNM2, PNPT1, NUP85, OSBPL5, USP45, SLC7A3, CBR3, PKMYT1, GPR34, ZNF771, MTARC1, LAMP2, SRP14, PDCD1LG2, PTGR3, RNASEH2C, AGMO, DYRK4, LIM2, RNF220, MALT1, CCDC18, SSR2, GPR183, QRSL1, NAA50, ZCCHC14, GPRIN3, LIPN, ACE, CDK5RAP2, UBFD1, CROT, CTRL, PCNP, RFC1, CYP3A5, HBZ, HAPLN2, GDPD2, RABEP2, RPS3A, PARP4, MTERF4, NONO, RAB44, ANKRD39, AHCYL2, LCN2, EEF2KMT, RPL28, CDA, CLUL1, PIP4K2C, SETD2, BARX2, APH1B, C11orf87, CAB39, MYBL2, IK, LGALS9, OR2V1, FOXN3, ZC3H8, TGM7, FCGR3B, UBE2L3, NIT1, THUMPD3, AIM2, SRSF9, SPON1, SLU7, GABPA, CHPF, KREMEN2, AKNA, RPL18A, SATL1, NUDT10, RAET1E, TNFSF18, PGAM1, KRTAP10-3, DHX57, NRF1, TMEM168, ACTR1A, KDM1B, AKAP7, HDAC1, PTPRJ, SLC67A2, POMGNT1, SZT2, PPP1R2, PPP6R3, H2BC6, UBA52, ACAP3, CLEC4D, FAM47C, ALDH9A1, HSPA5, KIF7, BRIX1, SLC22A16, OR1S1, COA7, OST4, SP100, SUN2, MRFAP1L2, PRR3, FSIP2, GJE1, SH3GLB1, POP4, FCRLA, HM13, NOP16, COX7C, SARM1, STMN1, NCR3, BPGM, EP300, BSN, TIMP1, EFHC1, FSHR, EMC9, POLG, RPL4, TECPR1, CASR, RO60, ELAVL3, SIAH1, TRIR, NKX2-5, AGAP2, ATP5F1C, BRF1, TGFB1, SELL, CYSTM1, PAH, RD3L, IAH1, NUDT19, TBC1D1, ALDOB, H2BC26, FAM131C, RXYLT1, NSA2, DNM1L, B3GALT9, SMTNL1, EFCC1, SHFL, CAND1, H2BC17, SRP72, LBR, CXCL13, ZFHX3, AHSA1, TLX3, BBOF1, DDIT3, GUK1, LRIG1, FLNA, FBL, CDCA3, PSMA3, SMURF1, ITGA7, ZSCAN31, GANAB, TAPT1, FPR2, HMGB2, DYNC2I2, PTPN12, TMT1B, TZMP1, MPP1, RPS26, SAMD11, ZBED11, EME1, SGCE, MR1, ZNF83, KCTD2, GIMAP4, SECISBP2, H2BC7, CLVS1, CCT5, NAGK, TNFRSF10C, MAL, MEX3B, C20orf144, SCARA3, MAP1LC3B, KISS1R, GARS1, WARS2, RPL18, PLGRKT, C13orf46, ETNPPL, ATG5, H2BC13, IPO8, AGPAT1, BTBD8, ACSM1, H2BC3, PHACTR4, HSPB8, PRDM15, DYSF, SPIDR, DELE1, MMEL1, WWC3, SLC5A2, FANCL, SLC38A5, ADAR, INPP5K, P2RX6, SRPK2, CFAP36, DENND6A, HMGA2, DNASE1, PEX11B, FLOT1, SESN3, DUSP14, STX10, USF3, NSD1, PTPN14, CYP1A2, ATG4A, ITM2B, MXRA5, PDAP1, HEBP2, ZFPM1, MEX3A, LIPH, SEC14L6, PANK2, BABAM2, LEAP2, ZFP69, TBC1D22B, SAT1, PZP, KLHDC4, PAG1, TMEM50A, RPAIN, ARHGAP11B, NUP153, E2F4, MSANTD2, ST6GALNAC3, MYT1, WNT1, NFIC, MYL3, FILIP1L, SEPTIN2, CD74, EIF2S3B, APOC3, SLA2, SNX30, RAD54L2, AFG1L, XPO1, ORMDL2, BCAT1, ZNF121, NOP10, HSPG2, MAN1C1, ELOVL6, YRDC, BHLHE22, SAP30, RILPL1, HECTD1, SOX14, TMEM278, PIM3, BNIP3, SHANK1, ERP27, RPL35, WBP2NL, TMEM192, IMPG1, PIH1D2, NOL8, ARHGEF38, FBXL17, ATP6V1C2, LRRC3B, MRPL49, SAE1, GOLGA6L2, OXSM, GDF9, ACSL4, NRN1, EIF2S3, DNM2, KRAS, KAT2B, UGT2B28, AIMP1, S100A1, DUSP28, CIBAR1, H2BC11, CX3CL1, MANEA, AKIRIN2, CEP128, ATP1B2, NDUFAF3, CCNG1, SRGN, RAB8A, ADAM21, COPZ2, MTNR1B, ZACN, ZNF506, PTP4A2, CDC50B, PKD1L3, NAA40, SIL1, PITPNA, SMAD2, CD1B, ZBTB1, H2BC4, IGSF3, GAPDH, HAL, SNW1, KIAA0232, MEGF9, AHCYL1, APLN, N4BP1, FBXO44, FTH1, METTL21C, C1orf35, UROS, GJD3, UNC45A, MBD5, CLEC2B, TRPC5, PABIR3, ATOX1, ANKRD61, ACTA1, CCL4, GPS2, PHKA2, PEX39, NFYC, LILRA1, PPP2R3A, PPP1R3C, TCP11L1, CERS2, FARSB, ZNF497, GSDMD, RPS12, CIRSR, RAC2, ULBP1, OR4K17, PCNA, TMEM183A, EDA2R, CNNM3, ZBTB11, HAO2, TNS4, CLCN5, ACKR4, DHRS1, POLR1C, C19orf53, ANXA1, GHITM, TBL1X, MTMR3, ENPP7, OSBP2, IFI44L, GSR, CEACAM20, TCP11L2, PHF3, STUB1, CCL25, EIF2S2, RAPGEF3, ABCA8, ZNF248, GJA5, TFAP2B, PPAT, JMJD8, NKIRAS1, TSLIG3B, RBBP5, JCHAIN, TTC33, ELAVL1, ETV7, SETBP1, TCN1, PSMA4, CRYBG1, RNF150, THAP6, SVIL, KLRG1, PSMC4, GLIPR1L1, PSME3IP1, CAPN12, CIMIP2A, LIN28B, CTDSPL2, MARK4, SETX, ZNF354C, EVX1, NAXE, ATAD1, C6orf89, TSPAN18, GAB4, SLC6A2, ALG1, SPDYE5, C9orf72, PRR14L, RNASEL, IFI6, DIO3, SPATA31D1, OPRD1, UTP15, DNAAF9, CCNC, DNAAF2, PRPS1, FAM181B, RASSF4, C5orf34, CHM, RPL37A, ELMOD1, SLFN14, RPL23A, TRIM21, CD80, CEP20, FCHO1, PRIMA1, DLX1, NDUFA2, NMT2, RNF166, RNFT2, GYG2, AZGP1, ZNF24, FUCA2, MRPL28, SPP1, ALCAM, TRNAU1AP, PDLIM3, CHST7, H2BC8, MARCHF3, ZBTB20, GATC, PKDREJ, CSF2RB, SLC4A9, LGALS3BP, SHC3, SLC35B4, DENND3, FYB1, MBLAC1, GTF2E2, MLF2, ASIC2, KLC1, TRARG1, CCDC191, ZNF768, RMC1, CDK2AP1, TRAPPC2, MYL12A, LIPJ, SNX21, PGRMC2, LCTL, HEXIM2, DHX29, SCRT1, RFC4, HSCB, GNPNAT1, LIPM, RAET1G, PBXIP1, RPS18, LYG1, MYO1G, PRKX, ATP1B3, DLEC1, IRX4, JAK1, VAT1, SSB, ASIC3, FKBP11, IRF4, TLR6, ZNF454, PDXDC1, NEUROG2, LGALS9C, E2F3, CLEC20A, CLDN10, GPR150, B3GALT4, GNG3, DNAJB14, SHMT2, B3GAT2, STARD5, SYNC, UPF2, GMPR, NDUFA13, SLC12A6, ABI1, EOLA1, LRRC59, SHB, NR3C2, HNRNPK, TMEM97, SBSPON, MAML1, CHRNB1, KIAA1614, CDC42BPG, WDR83, ZFP28, PELI1, STOM, IL18RAP, REV3L, LRRK2, ZBTB39, MATCAP2, XXYLT1, PSMC1, PMCH, SSR1, ANGPTL6, SPARC, CTSS, ZMAT2, PPM1B, COX6C, EMC10, GCC1, ACTR3C, SMAD9, KCNJ13, TIRAP, RNFT1, MTMR12, CADM3, RBM23, COX20, CNBP, ZNF670, TMEM79, MTHFD1, COMMD4, ACSBG1, TMEM50B, AHCY, SMARCB1, CCDC110, H3C8, DOK6, SPATA24, SNX32, AP1AR, ZNF592, PTPRK, AGK, URB2, CCDC152, MAPK1, POLR1G, DGUOK, KLF14, RGMA, AGA, BTG2, CDC23, EMP1, ARG2, TMEM223, TGIF1, EIPR1, HLA-DRA, TMED1, LILRB1, KDM5A, GPANK1, EXOSC9, SBNO1, PPP1R13L, PLEKHM1, EPB41, FANCD2OS, OLIG2, CTNNB1, CDKL1, HCAR3, UCHL1, AURKB, CHPF2, THBS4, TUBB6, TYW5, UHMK1, MEAK7, RASA1, ENOSF1, LRATD1, TFDP1, ANPEP, CD79B, RPL27, ACTB, PITX2, C22orf15, LGALS3, MAPKAPK5, TARS1, HOXB4, CCDC61, XRCC4, S100A9, SH3BGRL3, NTPCR, SCARB2, SLFN5, ZBED3, TBC1D24, CRB2, TXNL1, TMEM14B, PAPSS2, RPL9, NUMB, E2F2, TINF2, RMND1, METTL21A, USH1G, LGALS4, SEMA4G, LBP, TPRG1, XPO6, LYZ, CNMD, FCRL1, HNRNPA2B1, RPS8, RPS6KA2, WIPI1, H2AC16, FOXRED1, MORC3, CREB3, EIF4E3, GPR141, TWIST2, NT5DC1, ARHGAP35, PLA2G12B, TMEM198, IFT22, MTFR1, HELZ, FAM149B1, VPS26C, ZNF888, GNB3, ZNF324B, CLEC9A, POU4F2, NAV1, ABCA7, GPR12, NOP53, CAPZA1, SNX15, HSP90AA1, PYGL, OSGEPL1, MAPK14, SIK2, ITGB2, NXF3, HTR3C, SNX22, SEPTIN7, TMEM95, FBXO28, TMEM214, NXPH4, PHC2, LILRA2, MIX23, THOC6, APOL6, FEN1, PLIN3, GEMIN7, PDE6C, ZFYVE19, CALHM3, LYPD2, SLC6A13, REST, ADAMDEC1, LARP1, SYT5, GFRA1, PTDSS1, WDR5B, PLA2G4C, DOC2A, PTCHD1, MYD88, MED28, BTBD1, OXA1L, ITGAE, HRH2, MFRP, RAMP3, SAMD9L, SULF2, SMARCAL1, MED25, AZIN1, ATP5F1B, SLC2A7, OAS2, CYP2E1, NDUFA3, LRTOMT, TTYH3, HMGCS2, PGAP2, RMDN1, GPSM3, PSTPIP2, CEP83, TREM1, PRDM1, UBE2L6, CERS5, FTSJ1, POLR2G, USP35, LRRC52, ZFP82, OLFML2A, SLAMF7, CDC37, TASOR, TLCD1, FADS2, MCRS1, SMIM19, U2SURP, MYH9, EEF2, BDKRB2, ENOX2, H1-4, PHYKPL, METTL9, SNN, CCAR1, FBXO17, DDX5, MLX, SELENOP, PXK, ALPK1, PRPF39, ATP6V0E1, PRPF38A, FARP1, TMEM44, SEC62, SLC5A7, TBX4, H2BC9, ITGB3, SHANK3, TM2D2, YKT6, CWC22, DCLRE1C, GADD45GIP1, ETV4, CHPT1, SAMD5, CNPPD1, ANKH, GLS, NUGGC, CYP4A22, BTF3, ZNF555, LRRC38, CYP17A1, AFF3, SEPTIN4, KPNA1, CRNKL1, NGLY1, CD3E, PHF11, MISFA, MOGAT2, ZBTB38, ATP8B1, TNFSF10, PEX1, PRH2, LDHD, PTH, RB1CC1, NUP62, ATP5MK, MCTP2, GLOD5, RPSA, STX19, GABPB1, MIER1, B2M, SLC37A2

Column: pntd.0011803.s012.xlsx-Protein_Coding_Genes_in_Stage_2-Gene_Name
Caption: (Figs 3A and S3B, and **S2 File**)  List of significant (padj <0.05) differentially expressed genes in Stage 2 r-HAT with their corresponding log2 fold change.(XLSX)  Click here for additional data file
Genes (837): TREML1, NBPF15, TSC22D1, SAMD12, ZNF83, ZBED11, SLC5A10, RPS25, H1-2, LRRC19, MGST2, ZC3H8, TMEM79, KCNB1, PTPRC, NR4A2, GSDMD, LCP1, HECTD2, GASK1B, ENKUR, CBLIF, STX19, ANKH, LRRC7, TMEM184C, RPS15, WDR73, FOCAD, MED8, BTF3, CLOCK, ERG28, EIF3H, PFKFB2, CXCL16, STOM, PIAS1, SNX32, CCDC68, EIF2AK1, GNPNAT1, ACTR3C, UBA52, EXOSC9, ZNF582, CRB2, ARPC4, GAB2, ARHGAP9, NOXRED1, SELE, RABEP1, TMEM126A, CIMIP2A, MAPK7, ACTG1, GABPA, OPA3, CCDC90B, FYB1, SNX22, SLC12A6, ENO3, B2M, SELENOP, SLC26A8, EMG1, LRIF1, GDF9, PLN, KATNA1, SPEF2, H2BC12, ASB8, PRELID1, WRNIP1, IGFL4, PSMD7, KLRG1, EIF4G2, LYSMD4, HVCN1, NEMF, HLTF, USP45, NPRL3, TLR8, BCAS1, DDX28, SAE1, FBXO40, AVIL, GRIP2, CD74, MEF2A, SUN2, PROB1, FRAT1, HSP90AA1, DOK6, ECT2L, PGAP2, LRRK2, UQCC6, ZNF638, RPL18A, PFN1, GPX4, GPANK1, TMEM91, SH3BGRL, MAP3K13, SMTNL1, HFE, TRABD2A, TRMT13, SWI5, GPR82, PTGR1, SCAMP1, ALG1, HABP4, ZNF124, UTS2B, MRPL16, KCNH7, COA5, TOR2A, OAZ2, SNX21, PKMYT1, MFN1, AIM2, CCDC141, CKAP2L, VGLL4, AGPAT1, PRSS33, GPM6B, SLC35A4, VAT1, SNTB1, RBBP4, IDH2, LRRC59, AGK, PLBD1, C3AR1, THRB, NONO, MIER1, NCOR1, ELK3, LONP2, DDX5, HMGB2, TPT1, TRAPPC4, NRN1, CCR9, TMEM44, CLRN1, ZNF562, GALNT7, NECAP2, CNNM2, PROK2, MED23, BOD1L1, LYZ, ENDOG, SNRPD1, MNS1, SLC24A5, SLC30A6, RPL37, CHUK, CC2D2A, SMIM18, POLR3H, TAF10, DDI1, FTH1, RNASEL, CENPU, KIF5A, S100A12, MRPL40, KIF26B, ZACN, CHST15, SRGN, ORMDL1, SAMD14, FUCA2, ZNF48, FKBP5, NOL8, GPR34, WDR74, AP5B1, TSPAN18, ELFN2, RPS28, NOP9, P2RY8, MAX, HNRNPA3, RPL13A, GRPEL2, METTL21C, ZNF518A, RAB1A, NQO2, FREM3, CLMN, IFT38, GLI1, TRMT112, BMP6, MAGI3, ADAM17, STARD3NL, CNOT11, RPS9, XPO6, SLC8A1, PHKG1, SRRD, MARCHF3, PRR19, LY9, ADAM28, GLT8D2, RPL32, ACSBG1, MLLT10, TMEM121B, GABARAPL2, LRRC34, ERMP1, USP32, ANAPC11, SLC24A1, KLB, ACSL1, CERK, GCA, RPL21, WDR12, ADH4, H2BC4, RPS4X, SP140, C1orf146, BMAL1, ANKRD13D, RIOK2, ACE2, ZNF740, KCNJ2, CALD1, CD274, NT5DC4, RPL31, EPB41L5, MKX, MAN1A1, EEIG2, RPL29, MSN, EML6, SH3BGRL3, SAMD15, CCDC86, SMAD9, SLC25A44, UNC5A, NDUFS8, CHPF2, XPO1, PAPLN, BCL9, RMND5B, ZNF80, NEK6, SAMD9, STARD10, ABHD12B, IAH1, M1AP, ARHGAP11B, A2M, AQP11, S100A9, WDR55, PANK2, HNRNPA1, ELOVL2, PDHB, MCMBP, TMA16, SPDYE16, RNF175, TYW1, CCDC73, IGSF6, H1-3, NAXE, CYBB, GUF1, WDFY2, AFTPH, LIPJ, UBB, P2RY13, PFN2, MIMS2, NFE2L3, TMEM107, MYOT, H4C9, PLEKHG6, CREB3, LIPK, RWDD2B, POLG, DIPK1A, H2BC6, TUBGCP4, RAC2, ZNF354C, DTNB, SNX30, L3MBTL3, VAMP5, SMIM19, METTL9, GPR27, MYO5B, ITGB1BP1, PSAP, KLRK1, RPS27, EOMES, DCBLD2, ACOXL, PKD2L2, ARHGDIB, ROCK2, MTHFD1, MED25, SMIM10L1, GATC, SH3KBP1, EIF4E3, SARM1, FILIP1L, SIMC1, LIMD1, CTRL, SLC6A6, CYBA, B3GNT9, PZP, RAPH1, ZNF814, ABHD1, ZNF732, TMEM161B, TYMS, METTL22, NTPCR, HBZ, UBA5, TCP11L1, DENND2D, SH2D4A, ENOSF1, TRPV5, LIPM, FAM228B, RSPH9, ADAMTSL4, SNAPIN, CMC1, ZBED4, BTBD6, ELP5, LIX1, HPS4, CEP83, GPR183, PTCHD1, GIMAP4, UGT2B11, LIN9, NDUFA3, UGT2B28, MEA1, HECW2, ZNF585A, DHFR, GPR18, NEB, DEPP1, POLR1C, CALR, MAL, PDZD11, ECM2, TPRG1, PMCH, CCDC69, PSMC3IP, GPR15, RIPOR2, BHLHE41, ARL8B, AMPD3, INTS8, LRIG1, SBSPON, HYCC2, MYL5, MINDY4B, OGN, GLOD5, EVA1C, WDR86, SKP1, RBM4B, GUCY2C, FOXK2, FCER1G, HLA-F, IL21, EMC9, MXD3, MATN2, FBXO24, SPDYE5, RABEP2, ATP5F1A, AGA, LRRN3, ODF2L, CIITA, CLEC9A, SLC5A2, CSNK1A1L, TMED1, WDR83, MMRN2, SUCNR1, ZNF529, SLC2A13, GGCX, C11orf65, UBTF, KRAS, RMC1, CREB5, PDAP1, PLTP, SND1, ELMOD3, CHAC2, OMD, DMD, ITGB2, TARBP2, ZNF506, ZNF214, TLDC2, DAZAP2, LHFPL5, SLC26A3, AKAP7, RANBP3L, SMARCB1, DKC1, UPP2, STARD4, LAMTOR4, ZNF790, POFUT4, CLEC4D, SELPLG, TRAPPC2, PRC1, OR5K2, C1QTNF7, HSBP1L1, ROPN1B, AFF1, TINF2, CAPN3, RMDN1, SELL, RAMP3, RPA3, UQCC1, GIGYF1, OR52W1, CCT8, TTC14, FCGR1A, SEC22C, CREBZF, GAREM1, NR2C2AP, TASOR, MGAM, TMEM223, NDUFB2, GLIPR1L1, THUMPD1, ATL1, MORC3, TMEM50B, C22orf15, EIF2S2, IMPG1, DENND11, PHF19, RUNX3, SULT1B1, GLO1, TMSB4X, PCYOX1, FNDC3A, CYFIP1, NRCAM, CCDC179, NEIL2, VSIG4, TADA2B, SLC25A35, TMSB10, RPL23A, BBS1, TRAPPC14, USF3, CABP7, MBOAT4, PTRH2, DLEC1, CETP, FHOD3, ANGPTL5, ZNF575, TWF2, FCN1, DNAH14, STK16, DCPS, FAM217B, CDK5RAP2, CCDC61, NUDT19, EPGN, TSLIG3C, LRRC41, CDK2AP1, ITM2A, DDIT3, FCGR2A, RPL19, LIPF, THAP9, EEF2KMT, SESN3, USP35, ZNF550, SLC22A23, RASGRP1, DCAF10, UNC93B1, RPS2, ATP6V1C2, H2BC18, AP1AR, AGBL3, SRP14, TSNAX, POLG2, PIP4K2B, GK3, PELI1, LRCH3, RPS3A, IL19, FAN1, DDHD2, JMJD8, CDKL1, ADAMDEC1, TVP23A, SPDYE6, PRCP, DYNLT2, CLEC4E, JCHAIN, PPP2R5D, SRI, AKAP5, PAPSS2, SLC39A7, SPG11, CLEC2B, PRR3, TSR1, PUS10, ADCY3, RHCE, REV3L, MNDA, KIAA1614, MMP19, VCAN, DNAH10, NBPF20, B3GALT1, SURF2, PSTPIP2, CHRNA2, FTSJ3, MSTO1, TENM1, RBMXL1, FTL, REST, MSMP, TNFAIP3, FOXRED1, RPF1, TMEM192, OST4, KDM1B, CHPT1, LAMA5, SMURF1, STXBP5L, TSPAN31, LXN, LAMTOR3, SPIDR, RD3L, RALBP1, COX20, H1-5, TCHP, ANXA10, GCC1, FPR2, PTPRE, EME1, TKFC, CLEC17A, THAP3, HIF1A, CDS1, EXOSC8, PACRG, APOBR, ASCL5, THOC6, RECK, ACSM1, TP53BP2, RAD9A, MCAM, PSMB9, NAT8, SDCCAG8, DNAJC14, PRKAR1A, HDLBP, NSA2, S100P, MROH8, DNAJB14, MTFR1, ZNF276, RPL10, RPS7, B9D1, RUVBL1, MEGF9, G6PD, ZNF460, SMG7, LIMS2, ZBTB20, COX6C, RPL37A, TMEM272, MFAP1, ACTB, HINT1, TMEM220, ACTR1A, TSPYL1, BSN, LTB4R2, UBXN11, YBX1, RESF1, DLEU7, NAA15, PEX39, CPHXL, OXA1L, BTBD1, TNFSF10, BLK, LILRB2, APC2, TMEM131L, IFI16, PCM1, SMC1B, RGS2, IL5RA, CDK4, SLC31A2, CCDC47, NSMAF, CCN6, SMARCC2, H2BC5, STUB1, SLC25A38, ACTMAP, GLT1D1, TECPR1, BASP1, S1PR5, SPON1, ACAT2, NCBP1, FSIP2, SLA2, CCL4L2, PTPN14, ADCY4, CUEDC1, CYREN, IFT46, EOLA1, CD14, ARMC5, DEFB131B, LYSMD1, NDUFA6, S100A8, CIPC, SYT2, LCORL, NFE2L2, TMEM9B, CTSS, SLC25A30, UNC45A, DHRS1, SLC51A, APBB2, TCN1, SRPK2, CXCR6, H4C3, RAPGEF3, CALCA, GLMP, SECISBP2, RPL13, HECTD1, MTIF2, KCNRG, PTPRK, GTPBP8, RGS16, LIPN, CARM1, GCNT2, ATF7IP, PRICKLE3, CD48, POU2F1, NR3C2, HLA-DRA, CLEC5A, GOLGA1, AGT, INSL6, BSCL2, EPHA1, NOPCHAP1, GUK1, MARCHF8, GNS, USP44, HBB, SLF1, CAPN12, CHRNB2, ATAD5, ZNF771, CISD2, DCTN2, CNTN4, CRYBG1, H2BC21, NPIPB11, OSGEPL1, RNF103, DNAH17, RNF39, DERL3, MAPK14, MAML3, MMACHC, YBX3, NUDT11, DCAF13, ATP1B3, C5orf34, RNASE2, PCGF3, ASPN, DCLRE1A, BBIP1, TRIM14, SUMF1, SLC4A5
